Gene lists read by software from the paper's tables and supplementary files (Rummagene). Names were converted to human gene symbols, whatever the organism studied; row order is not kept.

Genes (5): CDA SDS SRI RPS19 DCX
Column: bloodBLD2020006481C.nxml--IBMF_Subtype
Caption: of these entities, highlighting the genetic advances and management principles, is given herein. Tables 1-**10**  New BMF and overlapping syndromesERCC6L2TPO/THPOMYSM1DUTEXOC3L2TP53SAMD9*67RUNX1CEBPATERC*TERT*GATA2*SRP72ANKRD26ACD/TPP1ETV6DDX41RTEL1PAX5SAMD9L*MECOM*ERBB3DHX34MBD4HLTFXPC/XPCC

Genes (5): VPS45 G6PC3 GFI1 CSF3R JAGN1
Column: bloodBLD2020006481C.nxml--Chromosome_location

Genes (22): DHX34 SAMD9L MBD4 ERBB3 TP53 RTEL1 TERT CEBPA PAX5 SRP72 MECOM GATA2 HLTF SAMD9 ERCC6L2 ANKRD26 RUNX1 MYSM1 EXOC3L2 DDX41 DUT ETV6
Column: bloodBLD2020006481C.nxml--Gene_product

Paper: PMC9373017
